Paper: PMC2954794
Gene lists read by software from the paper's tables and supplementary files (Rummagene). Names were converted to human gene symbols, whatever the organism studied; row order is not kept.

Column: pone.0013358.s003.xls-Data_S1-Supplemental_Table_S1_Whole_Blood_multivariate_gene_expression
Caption: **Table S1**  Whole Blood multivariate gene expression(1.62 MB XLS)  Click here for additional data file
Genes (1464): GCNT7, ZNF785, TRIM26, CAMK2N1, MSI2, ZNF320, FBL, LCN2, FTSJ3, REPS1, PINK1, LLGL2, MRPL57, TMEM204, ZBTB4, DOCK9, CCDC88B, PRPF19, SIRPA, CCT3, SIT1, FBXO41, RRP9, OXNAD1, CLEC2D, RPL28, OSGEPL1, SLC25A12, CTSO, PASK, KIR2DS5, DNPEP, MSRB3, TGFBR3, NRBP2, FBRSL1, MSH5, RXYLT1, TMX2, CHST12, XCL2, SSRP1, SNAPC3, DPP4, NUCLEOLIN, SPEM1, MRPL12, HIC2, DVL1, DNHD1, PTPRCAP, MCM3, SLC25A36, ULK3, LIX1L, HMGA2, SBK1, ILKAP, RTN2, NAPEPLD, LDLRAP1, DGCR6, ORAI2, WDR6, MSRB1, USP22, AARS1, UTP4, MYBBP1A, OGFOD1, ATP1A1, FGF9, ZNF248, PIEZO1, DNMT1, PWP1, BUD23, MDFIC, SENP2, ALDH18A1, IGSF9B, ALG8, BAG3, ZNF862, RPUSD2, FHIT, HOMER3, PPRC1, HPCAL4, BDH1, PPP2R2B, FLT3LG, EOMES, ZNF91, POP4, RALGDS, CLVS2, ARL1, SIGIRR, IFT38, EIF3K, GPR18, MRPS9, LUC7L, ADA, TLE2, ITPA, RAB31, MPC1, ZNF337, RPL23A, TRAPPC6A, NELL2, ALKBH3, TEX10, ATP13A1, PCYOX1, GBA1, DNAJC30, CEACAM4, RPL37A, RUNX3, CDH15, WDR74, CUL9, SREBF2, LPIN1, BNIP3, CEACAM1, RSL1D1, IL7R, RPS25, POP5, CSNK1E, URI1, PDXK, OSBPL7, PAFAH1B3, PLCG1, CXorf65, RPP21, PHF20, CARNS1, NUP210, IFFO2, VILL, MCF2L, N4BP2, PDZD11, EHMT2, HELB, TMEM161A, CXCR3, FGFBP2, XYLT2, H3C10, TRD, NHP2, MEI1, MRPL46, EBP, KIF5C, VPS45, POLH, ST6GALNAC4, CR1, TRAF1, DDX24, LSS, WDCP, HLX, ZNF500, AGTRAP, ZMYND11, FASTK, LMTK1, GANAB, RPL19, TTC38, LSM7, IGSF8, ARHGEF9, CENPV, TSLIG3B, DIP2C, HACL1, RORA, PRTN3, REPS2, SUMF2, NME3, CD5, AHSA1, L3MBTL2, MYO6, RPS27A, FRMD3, MCPH1, CRTC3, RBM4, FAM162A, AP4S1, ADAM23, PRKRIP1, LRG1, STARD10, GUCY1B1, PTPN7, PHB2, METTL17, PPM1K, CD3D, EML5, KLHDC4, NPM1, EIF3H, GALT, LGR6, MAP4K1, CETP, TRIM44, RWDD2B, ZFP82, RPL5, AAK1, PRKCQ, HAUS7, ASXL1, POLD2, LRRN3, METTL2B, GZMH, GPATCH4, WWP1, RPL15, SLC25A23, TAFA1, TRA, EP400, OGG1, SPG7, LIME1, PTCD2, PHLDB3, RANGRF, ABCC10, TECR, TCOF1, H1-2, SNRPD3, AKR1B1, RAB11FIP3, GSS, TTC19, UBE2G2, IFT27, M6PR, YIPF3, CCDC107, RNF19B, PURA, EDC3, CAPN2, RPS18, PPP2R1B, HTT, IMPDH2, GOLGA1, FAHD2A, ECHDC2, TNRC6A, TMEM267, RPS14, TCF4, DBT, ADGRL1, TLE5, XPO4, TIMP2, B3GALT6, SMYD2, DLG3, RSBN1L, TTC16, MCCC2, THSD1, MCEMP1, NSG1, FKBP11, ZNF589, PRKACB, PGLYRP1, CCT7, INTS5, RUFY3, STX8, EIF5B, UTP14A, LAS1L, TTC3, HEATR9, NISCH, CLTCL1, TAF1B, NMT2, MCOLN2, CD40LG, SLC49A4, DGKZ, KMT2A, SEC31B, DTYMK, SAMM50, ZNF202, UNC13D, MOSPD2, ABLIM1, SYT11, CALM1, SLC7A6OS, NUP43, UPB1, RPLP2, CLNS1A, ZNF530, ZSCAN2, GART, ATRIP, FOXP1, CD96, GPAT4, ADTRP, FNBP1, ENTR1, RPF2, NHSL2, RDH13, RIC8B, TIMM10B, PCED1A, AARS2, NPRL2, PPP1R3E, CRYGS, NUP205, SGSM2, SOCS7, TTC12, HYOU1, TSHZ1, CDK10, DIPK1A, SCML4, TMC6, YBEY, RPS28, ZBTB9, GIMAP5, DARS1, PPIE, APBA2, TRMT13, TRAP1, METTL3, JMJD6, PRRG4, RPAP1, JMJD7, SLC9B2, BDP1, D2HGDH, NFKB2, CLIC3, ABHD2, ANK3, LAGE3, MATK, PSMG4, NF2, LRP8, SKA2, CD7, PDCD6, SOX11, PORCN, CARMIL2, KAT2B, CEBPZ, TOGARAM2, JAKMIP3, LMTK2, EEF1D, MAST3, CDC25B, CROCC, KIR2DL1, ZNF286A, NAA35, GGT5, SUSD4, NOSIP, NOL9, SNU13, GLIS2, NELFA, TXK, S1PR5, HSP90AB1, ELP3, RNF157, GOT2, PCCA, ATIC, NUP155, WDR4, THADA, NUCKS1, ZNF212, NDUFA9, H2AC15, KLF12, AAR2, FARSB, RNF216, ZFP90, KICS2, HACL2, CACNA1I, SRRT, BEX2, IL2RB, CLEC11A, GGT7, MID1, NCAM1, MTAP, LCMT1, TARP, DCAF1, SYNJ2BP, TRIM35, ABHD5, PSG1, PCNT, PLXDC1, ARPC5L, LNPEP, SEMA6A, HEMK1, TRAPPC2L, PLPP1, MOSMO, FARP2, ZNF37A, CLOCK, ATRAID, AMIGO1, RBMX, ICAM1, ABHD14A, INSC, JRK, CDC14A, ECRG4, ANO9, TRIM46, RPAIN, RPL7A, TRIM74, EPRS1, MICOS13, BNC2, RNASEH1, PHF10, MPO, HEXA, OCIAD2, ZNF544, H2AC18, PBRM1, RPL6, ULK4, CEP250, MAST4, BCS1L, ARHGEF10, PATZ1, MXD1, PARP6, MTMR3, EHBP1, RPL24, PAQR8, FBF1, MRM2, KRI1, FANCG, ZBTB35, RARA, ESYT1, SNRPD2, GTPBP8, CBR3, KIR2DL2, MAPK14, CD8B, LCK, ZNF563, TNIP1, GEMIN4, PDCD7, DNAJC11, H2AC6, KAT6B, LIMA1, LIN7A, NOL3, GCN1, EXOSC10, SRA1, NDUFV1, SYTL2, PIGU, SIRPG, PDCD11, MAN1C1, APRT, ZNF141, MSRB2, ZNF263, NFATC2IP, GPR183, RPS20, ZFP41, CCL28, LRP10, ZNF573, RHOF, FEZ1, ASS1, ZNF473, KRR1, FXN, TKTL1, EIF3B, ZNF514, PDE7A, ELAC2, C14orf132, ITGB7, PAICS, ELP6, ERBB2, BCL11B, TULP4, SH2D3A, TMEM134, H3C4, CEP78, PCNX2, CDK5RAP1, CLEC2L, RABL2B, NOP53, TTC27, SGF29, PLXNA1, ALKBH8, CD2, NDUFB8, MTRFR, GLMN, FAM149B1, NEK1, NUP188, SPON2, YPEL2, RTCB, SMC6, LTBP4, RTN3, PVRIG, BMS1, SYS1, CARD11, PNMA3, IL32, MRNIP, PRSS23, CC2D1B, ATP6V0E2, MIF, CA4, POLR1E, RGL4, PBX2, MED6, B4GALT7, KLRB1, NAA40, RIOX1, IER3, LYRM2, P4HTM, SDR39U1, P2RY13, ICOS, NIPAL3, DPP7, ALKBH6, TIAM1, MAP3K4, CASP9, INHBB, ABI2, EPS8, PIP4K2B, ENOSF1, HELLS, TIGIT, SPATS2, TRIB2, RPL29, CNOT9, MAGEH1, GADD45GIP1, RPS8, TSHZ2, RPL13A, GPR171, UBIAD1, SNRPN, ZBTB24, DDB2, RBFA, UBAP2, GGT1, GSPT1, ACOT4, NUDCD3, FAM131A, TAMM41, ZBTB25, SDAD1, IL27RA, ZNRD2, SRPK1, NEFL, TAF3, SLC26A8, HSD17B7, ETS1, GPR68, FMNL3, CAND1, CREB3L2, AKAP1, CCND2, USP54, SELENOM, USP11, EXOSC6, AGFG2, RPL12, TCF12, CDK4, UTP20, LIG1, CAMK4, MRPL9, ANAPC7, ZNF101, ATF7IP2, MPHOSPH9, CD247, CBLB, NFATC2, DNMT3A, DDX18, RCAN3, NEO1, TSPOAP1, MYO1G, AUTS2, FARSA, SLC19A1, SIRPD, RPS9, RPL30, CHIT1, KLC2, DHRS3, ABHD14B, CBX5, CCDC136, SMYD5, KLHL27, MRPL24, RPL36, RPS16, TNIK, TNFRSF4, NUMA1, DAZAP1, RAPH1, ZMIZ2, CD8A, PPAT, PARP15, RNASEH2C, IDH2, EIF2B3, SOX10, RPL3, ATG9B, SHISAL2A, GNLY, CELSR3, GRAP, TMEM120A, GSDMB, MORC2, KLRK1, SLC41A1, IVD, TMEM91, SUGP2, CARMIL1, TSR2, LIN7B, NCOR2, FCSK, DUSP2, XKR6, CEP164, FN1, CNDP2, EPHX2, HEG1, RNF115, PPP1R16B, IPO9, PNPLA1, TGS1, ANKRD46, RPL18, IL1R2, CHIC1, CHCHD6, MTA3, GTF3A, GPRASP1, LYSMD4, CD3E, TTYH2, POLR3A, CYSTM1, NIT2, TSPAN31, FAM171A1, CLSTN1, RPSA, TBC1D4, UNG, INKA2, YPEL1, MACROD1, LST1, PRIM1, TMEM88, H2AC14, C1orf21, CYFIP2, RACK1, PHB1, ANPEP, CACNA2D2, LMLN, SUPT3H, FGFR1, ANXA2R, TFB1M, DNAJA3, BICDL1, FAN1, RPL10, DCTD, PRF1, SLFN5, CYCS, FYCO1, NLRC3, ZNF827, DENND2D, ITPR3, AP3M2, TTC4, KDSR, HOPX, CEP126, EMG1, ZNF419, CHD3, GATD3, PPP3CC, ZNF280B, CAMP, EIF2B5, SAMD3, CYP2R1, ARK2C, GPR84, KDM4C, VPS33B, S100A9, RPS15A, HECTD1, CHST11, RPL35, ADORA2A, TBX21, NAXD, PITRM1, SAPCD1, PLEKHF1, FKBP9, ZNF831, ANAPC1, DCHS1, SOX8, CCDC88C, KLKB1, DROSHA, ECE1, DEFA4, MDH1, GZMB, ZDHHC8, EVA1C, B9D2, POGLUT1, GPA33, CENPL, SLC35H1, KLHL42, PARP1, NSMCE1, H2AC13, IL23A, ATP10A, TDRD3, CPEB2, LMF1, SIN3A, ADARB1, RPL32, CD28, NOP2, SLC46A3, COQ4, PIK3IP1, TOE1, CD3G, AHCTF1, RETN, TOMM70, BMPR2, TREML2, ZNF565, SF1, GORASP2, QSOX1, CYP27A1, PADI4, TALDO1, BTN3A3, ZNF83, SFI1, DPAGT1, TMIGD2, F11R, ZNF677, H2BC5, RNF125, DHX30, TMC8, DCAF16, DYRK2, KIR2DS2, COL6A2, BCAT2, FLYWCH1, MTG1, CAD, PPIH, RPL14, ENO2, POLRMT, KLRG1, RGS10, CBX6, BTBD9, PUS1, MYO7B, TFE3, MEN1, SLC16A10, CAPS, BFSP1, FMNL2, IPO5, NBPF10, GALNT11, FAM209B, BCL2, GIMAP1, FAM86B1, ADSL, LONP1, CPA3, ZNF506, ATP8B2, TMEM41A, AURKB, RAB29, BRD3, CFAP68, RSAD1, SRP68, RTTN, DTX3, NVL, GOLGA8A, EPHA4, RPS5, CCDC167, TUBGCP6, SERBP1, HAUS5, GHRL, BCL2L11, FBXO31, MDC1, CLIC5, TRUB2, KNOP1, RNF24, DDX56, RAB11FIP5, SPOCK2, CIAPIN1, CASK, LRPPRC, RETREG1, MRPL11, HP, MAPKBP1, JADE2, MTFP1, RPL27A, PBX4, METTL16, SLF2, MMAB, MUC20, GATA3, FCGBP, PHC1, TTI1, EEF1B2, THAP7, NDUFAF4, TOMM20, NDUFS3, ZNF551, FNBP4, SFXN5, EEIG1, SERGEF, GPALPP1, GRAMD2B, MIEF1, GRB10, PRAG1, DOCK10, SNRPA, VSIG1, C2CD2, PACS2, DDX27, TMEM223, PRDM15, PRPF31, OSBPL5, PTGDR, CACNB3, CHD6, PDGFD, SETD6, SUN2, DYSF, SLC25A45, SLC45A3, TMEM138, SENP3, GABARAP, KLRC2, SMAD3, SAE1, ZBTB40, TMEM50B, NAA25, NR3C2, NNT, DNPH1, GPX7, RFTN1, PLAAT4, TNFRSF10A, CD24, NFYC, SLC7A6, USP28, ZNF875, CRYZL1, C1orf216, SF3A3, TDP1, ZNF575, TUBB1, RPRD2, PGAP3, MAL, CNPY2, DMPK, PATJ, SLC11A2, ITM2A, OGFOD3, AARSD1, DAPK2, HMCES, LAX1, INTS14, TMEM161B, TESPA1, ANXA6, CD160, POLR1C, POLR2H, EZR, DNAJC27, ZNF512B, TUBB, OARD1, RPL10A, B3GNT8, SELENOH, FBXL16, MRPL17, MLLT6, SLC26A7, SSBP4, AKAP11, CACNA1D, EVL, CHMP4A, BACH2, CBFA2T2, CLEC3B, R3HCC1, CALU, CCR5, KRT72, ALG9, CCAR2, NIPSNAP1, NOP56, NFAM1, FAM222B, KIAA0319, GNB1L, DDX50, MRPS24, CFAP410, TATDN2, LMO7, INPP4B, TP53I13, RPS2, NPIPB15, NDRG2, RBL1, GZMK, ATPAF1, ANKRD23, ZNF416, PHLPP1, AKT3, ALG1, MMP9, SLFN13, ST6GALNAC2, KIR3DL2, GIMAP6, BEX5, MPRIP, KLRF1, ITFG2, EPHA1, UBASH3A, G3BP1, ANGEL1, CD27, MATR3, BATF, PLEKHB1, HSD17B8, SLC35D1, STMN3, PRKAR2B, HIRIP3, KIR3DL3, TSEN2, GZMM, SH2D1B, NPDC1, INTS10, MGMT, TMEM97, SLC26A2, DUS1L, ANO10, DAAM2, SRPRB, MDN1, SLC5A6, SNRPA1, LY9, DHX35, DDX51, DPH5, TTC33, VPS37A, SEMA4F, FBXL15, ARNT, KLHL34, CENATAC, ZC3H12D, ZBTB20, TBCD, PDK3, SKAP1, SMDT1, FYN, RPL22, FCHSD1, COG1, TRPV2, SNRNP200, RAD1, SMR3B, XPO5, GLS, MRPS26, FCMR, PEX11B, DST, NSUN6, IMMT, PPARA, CUTA, CNPY4, RASGRF2, HACD3, RPLP0, ASF1B, SNN, SNX21, SLC38A1, GZMA, TSPYL2, TMEM177, RPS13, DTWD1, EIF2B4, NKG7, OPLAH, NDST1, LTBP3, RTL6, AMMECR1, BEX1, TAF1C, AK5, BFAR, PPAN, ABHD4, OSBPL2, SENP1, AQP3, H2BC21, ESYT2, BPI, MS4A3, TCTN3, CLYBL, GTPBP6, GNL1, FLOT2, LRFN3, TRHR, MRPL54, PAAF1, CRIP2, CCT4, TLR4, MYO9A, PTCD3, XCL1, TRAF3IP3, USP49, LSR, SLAMF6, POU6F1, VNN1, RPS6, TTC39C, HIVEP3, TIMM22, NCDN, ZNF519, STING1, FBXO32, HARS1, KIF19, KCNAB1, APEX1, CASP6, PCSK7, PPIA, PLIN5, RPL13, PRMT7, ANKRD18A, SARM1, PIK3R1, DCTPP1, LIAS, SPN, EDC4, JHY, MRPS2, ADGRG1, PCED1B, ZNF783, LETMD1, ALMS1, AZU1, MSTO1, SNRPF, FHIP2B, PHF19, GNPNAT1, SCRN2, KDM4B, OSBP, LEF1, ACBD6, STAT5B, COQ10A, PRPF8, PTGDS, CCDC57, ADCK2, APOL3, EEF1G, TSEN54, SIDT1, H4C16, UQCC2, PEBP1, MLLT3, DDIT4, AAMDC, PLEKHA1, RDH11, SPOUT1, IL21R, HINT2, DGKA, TCEA3, MUTYH, ELANE, MRPL58, PRMT2, NGDN, TKT, NUFIP1, GPHRB, MGA, BOLA1, TMEM109, BIN1, GRHL1, SLC40A1, RUVBL1, RRP1B, LRRC8C, HAX1, CAPN3, GATD1, DIS3L2, TMEM38A, PPP1R13B, CTSG, MAP4, HOOK1, CEP41, FNIP2, NCALD, NSUN5, POMP, EEF2K, PLAUR, UBQLN4, ANKZF1, KLHL3, ZNF133, FN3KRP, CDK6, RAB13, ZNF80, KIFC2, POMT1, FASTKD2, CLEC10A, TRIM73, TRAT1, LRCH3, CD6, LAT, PHLDB2, ANKS6, ASTE1, BCL9L, PRKCH, CEP68, SH3RF2, MAPRE2, MAP2K5, FLAD1, TCF7, VARS2, MRM3, SELENOW, FASTKD4, TPST1, TNPO3, OBSCN, EHD1, NAXE, KRTCAP2, ERG28, WDR54, DEFA1, RAB27A, USP14, PRPS1, ANAPC5, SLC2A4RG, OCM2, CEACAM3, BAZ1B, PDCD2L, ZNF331, RPL10L, URGCP, GGA1, NAT10, RPUSD4, FTO, MACF1, MAGED1, PYHIN1, ATP5MC1, PPARGC1A, SUPV3L1, RSBN1, CCNB1IP1, TMEM14A, H4C4, POLG, C12orf57, RABEP2, ZNF275, AGAP2, TYSND1, PAXX, HUWE1, CCR7, AGPAT2, METTL8, SH2D2A, RHOB, ASB1, PSMF1, EXOSC2, HIP1R, LDAH, SH2D1A, ENTPD6, CDC42EP2, RPL4, ZNF32, CXXC1, TARBP1, ZAP70, BRD9, PSMC2, PLXNC1, PFKP, LDHB, AFG3L2, KLRD1, TRIM14, DIS3L, ACSS1, MRPL41, RASGRP1, TRIM68, RPS3, C14orf93, HDLBP, NOP14, CD81, CCNQ, LARS1, FAF1, CD320, MIS18A, TSR1, TMEM18, CHMP7, NXT1, PLIN4, MAX, TNFRSF25, TTC31, ASNS, ITK, STAT4, ARL4C, ODF2, ACKR3, IL11RA, USP36, RPS19, RSU1, THEM4, PEX3, SLAMF1, DBN1

Column: pone.0013358.s007.xls-PPD_gene_expression_avg-Unnamed_1
Caption: **Table S5**  Cytometry Antigen Gene Expression(0.14 MB XLS)  Click here for additional data file
Genes (59): CD33, NCAM1, KLRD1, PTPRC, ITGA2B, CD80, KLRB1, KIR3DL1, CD6, CD27, CD7, CR2, CXCR3, CD4, SELL, CD14, CCR4, FAS, CD3E, ITGA4, TRD, HLA-DQA1, CD38, HLA-DQB1, CD8A, CD5, CD72, TNFRSF4, CD28, DPP4, B3GAT1, CD19, SELP, CCR5, HLA-DRA, TFRC, CD2, CD69, CD3G, CD40, IL2RA, ICAM1, CD52, SLAMF1, CD8B, HLA-DPA1, MS4A1, HLA-DPB1, CD44, CD101, CD3D, TLR4, IL7R, CD40LG, CEACAM1, PECAM1, TLR2, FCGR1A, CD86

Column: pone.0013358.s007.xls-PPD_gene_expression_avg-Unnamed_2
Caption: **Table S5**  Cytometry Antigen Gene Expression(0.14 MB XLS)  Click here for additional data file
Genes (46): CR2, CD40LG, CD86, CD14, HLA-DPB1, SELP, HLA-DRA, CD52, CD28, PTPRC, CD72, CCR4, CD101, CD19, SELL, TLR4, CD27, CD69, CD5, KIR3DL1, DPP4, KLRD1, TNFRSF4, CXCR3, CD40, CD80, CD8A, KLRB1, IL7R, B3GAT1, ICAM1, CD38, CD6, CD4, TLR2, NCAM1, CCR5, FCGR1A, PECAM1, CD2, TFRC, CD33, CD7, FAS, SLAMF1, CD44

Column: pone.0013358.s004.xls-134_Sig_IPA_pathway_multivar-Supplemental_Table_S2_134_multivariate_whole_blood_genes_that_populate_19_significant_functional_pathways
Caption: **Table S2**  134 multivariate whole blood genes that populate 19 significant functional pathways(0.12 MB XLS)  Click here for additional data file
Genes (131): PDE7A, CASK, CDK4, KIR2DS5, CALM1, FARSB, AFG3L2, GNPNAT1, KIR2DL2, ASS1, RPUSD4, PSMC2, POLRMT, MAX, FARSA, MAPK14, ADARB1, CARD11, RHOF, MYO9A, DDIT4, POLD2, AARSD1, DCTD, AARS2, TRD, ADA, PAICS, PPP2R1B, POLR3A, ARPC5L, IMPDH2, TXK, HARS1, KLRD1, UNG, PIK3R1, GUCY1B1, GLS, RUVBL1, IL2RB, ICAM1, KIR3DL3, DLG3, AK5, ATIC, CASP6, POLR1E, SIN3A, KIR3DL2, RHOB, DARS1, AARS1, LCK, KAT2B, CD28, PRF1, CAMK4, KLRC2, FHIT, LAT, CAPN2, CD40LG, PUS1, FNBP1, CD3E, ICOS, KIR2DS2, EPRS1, DTYMK, POLR2H, RARA, EIF3B, PPAT, RPUSD2, PARP1, PRKCQ, KIR2DL1, LARS1, TRA, GZMB, PTPN7, APRT, UPB1, GSS, CLTCL1, EIF3H, TRAT1, RPS6, FYN, PARP6, TNFRSF10A, ENTPD6, NFKB2, RASGRP1, CASP9, ADAM23, CD8B, RACK1, NME3, CYCS, BCL2L11, PRPS1, PPP2R2B, SH2D1B, TRUB2, CAD, CDK6, ADSL, NAPEPLD, PRKCH, ATP5MC1, POLG, GART, TRAP1, ITPA, GOT2, ASNS, AKT3, PARP15, BCL2, PRIM1, POLR1C, KAT6B, MAP2K5, PPP3CC, TLR4, POLH, DGKZ, SH2D1A, GNB1L
